Paper: PMC6992747 (part 1 of 2)
Source: Rummagene, which extracts columns of genes from supplementary tables. Genes are given as human symbols even where the study used another organism, and not in the table's order.

Column: 41419_2020_2228_MOESM10_ESM.xlsx-All_BD-List_of_BD_Genes; 41419_2020_2228_MOESM9_ESM.xlsx-BD_regions-ENSEMBL_ID
Caption: 901 genes that were significantly changed by VEGFA (differentially expressed genes: DEG, Supplementary Table **2**)  Table2
Genes (1653): MAST3, CAMK1D, RTBDN, FOLH1, KIF19, TEKT1, SLFN12L, FAM110B, SPAG17, SLC13A5, PRKCZ, DLX3, ALKAL2, PRKCG, CYS1, PCDHAC2, PCDHGB2, NCCRP1, GAREM2, ST8SIA2, SACK1H, REST, MCHR2, KBTBD11, SYNGR3, C6orf58, TSPAN7, GPC5, HAAO, PSMA1, TCHH, NEO1, DACT3, CHMP4C, GRTP1, SLC30A2, COL9A2, LONRF2, CFAP46, FBXO41, RRAD, ACKR2, VSTM4, GADD45G, FAXC, NTNG2, LTK, CPLX1, SYNGR1, USP43, MEGF11, FAM149A, DMGDH, INSR, TIGD2, CD38, STK32A, CCNA1, VAX2, RHPN2, GPX8, DUOX1, SLC18A2, KCNQ3, C1QL3, C2CD4C, NSUN7, PRDM8, NEFH, FOXD1, BTC, LAMP5, KLHL35, SLITRK5, KREMEN1, TBC1D1, RNF220, BOLL, PALM, GATA6, KLHL33, COL1A1, OTX1, E2F8, CACNG7, ADAM11, C1QL1, ADAM8, TPBG, PLAGL1, NPTX2, CCBE1, FZD2, SMIM10L2B, SESN3, NRIP3, VAV3, UPB1, NEURL1, HOOK1, GPR156, SFMBT2, CBLN1, ITM2C, RCAN3, LAMC3, GARNL3, M1AP, SLC1A2, AIF1L, SLAIN1, ADD2, SERPINE2, KLF4, RIMS3, GLB1L3, TSPAN10, TTC9, ID2, MPO, WHRN, PIP5K1B, SLC5A5, KSR2, SHOX2, CYP2S1, VENTX, SLC4A10, RUNDC3A, NHSL2, DLL4, CPEB1, ENO4, OXTR, GHR, DUOX2, PPP2R5C, BSN, SLC27A2, CD14, IGSF3, GLS2, SLFN13, WNT2, AMN, LUZP2, FREM3, NECAB1, ERICH1, TMEM178B, OSR1, PSMG4, FBLL1, LHX6, U2SURP, PNMA8A, DSP, PHYHIP, PNMA3, TMOD1, PCDHGB6, KIAA1755, SEPTIN9, PTCHD1, PCDHGA7, LRAT, SNAI3, BEGAIN, EPHB6, RIMKLA, COL6A2, IL12RB2, CELSR1, MMP25, RGMA, TMEM221, PANX2, F5, LAMA2, SIX2, CRIP1, FGFR3, PPARG, FARP1, OXCT2, STK3, MAP9, SCN3B, C8orf34, CTSF, CPAMD8, CLDN3, KCNN2, PCDHB5, TEX26, SH2D5, HDAC5, LZTS3, PLXDC1, MOGAT3, ESRRG, PARP8, HES2, VANGL1, NOTO, GNA14, REM1, TMEM255A, DISP2, KCNQ5, LRRC3, GALNTL6, KL, ANO1, CCDC175, KCNA6, ANO5, LRRN4CL, NXPH4, BCAN, ONECUT2, GLB1L2, NPNT, MBNL3, TPPP3, SPTSSB, MMP23B, CA9, GSG1L, BMPR1A, SLC35F1, NRG1, ACVR1C, CLMP, POU3F2, GPR160, SOX6, KLHL14, ATP6V1C2, FXR1, TRIM72, ELAVL2, COL24A1, ZNF334, SEPTIN3, TCF15, BDNF, GLYATL1, WNT11, PRSS36, SATB1, POU4F3, SIM1, SERTM1, NOTUM, ANKRD6, PNMA2, NIBAN1, PCSK1, ITIH5, PPFIA3, PRR15, SECTM1, PCDHGA9, SLITRK3, HSPA12A, ARHGEF16, RAMP1, MYO5B, EMC6, SNX22, GRIN1, RAB39B, FXYD6, XKR7, JPH1, GREB1L, FRAT1, PRRX1, SYT5, SOCS2, SF3B2, SEC14L6, ZNF503, SPATA12, KCNN3, KCNH8, MAP3K15, SCN8A, RASD2, ARHGEF25, NHS, PCLO, ADAMTS15, RGCC, MAD2L2, SULF1, DGCR6, WNT4, DCLK1, CXCL16, NMNAT3, GRIN2D, FOXO6, C8orf33, SPAG6, FXYD6-FXYD2, FHAD1, TNFSF9, UGT8, PPM1N, WWC1, CLP1, PAQR9, PCSK9, MAK, FRRS1L, VIPR2, CRHBP, RASGEF1A, GALNT13, PODN, KLF8, PRR5, POU4F1, TLN2, CHAD, GRK3, PARP11, CEMIP, DUSP2, CFAP100, RPS6KA3, TMEM235, PGBD5, CABP7, CRYBG1, CELF5, SLC6A17, BOC, C9orf50, TMEM38B, GAL3ST3, CNNM1, CBX7, GNG4, RRAGD, DGKZ, TMEM266, AMPH, VASH2, ADCY1, EHD3, TSPAN33, FOXG1, LGR6, PGGHG, SORL1, TMEM200B, NKX3-1, RAP1GAP, MBP, GPR85, DACH2, PABPC3, CYB5A, TACC1, AFF2, PARM1, DTX4, SPTBN4, SGSM1, ATP8A2, TFAP2E, CFAP299, PCOLCE2, SGPP2, ZFP90, CD70, ALX4, DPF1, MAPT, XKR4, STOX1, ROBO3, FGFR2, ZDHHC22, TBX3, MCIDAS, RSPH14, RBPMS2, MT1G, FFAR4, TYMP, GFY, VSNL1, PDLIM2, NOXA1, EGR4, PCDHGB1, WRAP73, ADAMTSL5, BEND4, HOXB13, CHST15, CDO1, GPR27, KCNJ10, MTRR, TLCD4, BCL2L11, ESYT3, IQSEC2, CHRNA7, CITED1, CLDN6, MCF2L, IGSF9, PSD4, PROB1, ELN, RNF125, ICAM4, DOK5, OR2I1, MST1, UST, PLA2G7, LZTS1, HPCA, NPAS3, GALNT3, CIITA, FGFRL1, BATF3, PRKG1, IGDCC4, GRIK4, PIK3AP1, CPNE7, DBP, TOM1L1, SLC24A2, TMEM74B, CTXN2, PTPN3, PCDHGA2, SPTB, ANOS1, EBF3, FNDC1, MPP2, LRRC61, SLC16A10, DPYSL5, TTC6, MAPK8IP1, SLC6A15, PAPLN, GBP4, CASZ1, HS6ST3, MMP17, EML5, PAK5, EIF4E3, SFRP1, RTL5, STMND1, PDZD2, CRACDL, LRP2, DLK2, SLIT1, ASTN1, SLC15A1, DIRAS1, PPFIA4, ARHGAP9, ZBTB45, AARD, B3GNT9, SLC9A2, EGFLAM, PCDHGB3, DLL1, EML6, GDF7, BHLHE41, SLC24A4, SV2C, GLYATL2, SLC6A2, RNF212, ITGA11, SLC35D3, CH25H, P2RX5, EN2, MSX2, ARHGEF4, CPT1A, FAM13A, VGF, POPDC3, PGCKA1, SLC7A10, CHDH, ZNF418, DRC5, SPOCK2, ZC4H2, CDCP1, ANKRD34B, TAF3, PIK3CD, LIMCH1, SHISA2, NKX2-5, IL10RA, CREG2, TMEM59L, FNDC5, C3orf70, PDZD4, FCMR, FADS6, MATN2, PITPNM3, OTULINL, APCDD1, PCDHGA4, EFCC1, RASGRP2, CATSPERZ, TCF7, PLEKHD1, KIF26B, DRAXIN, FSTL3, PCDHGA6, SYCP1, HPCAL4, KCNMB4, HES7, HOXC8, MANEAL, LMX1B, AFAP1L2, RALGPS1, FOXL2NB, CIZ1, HSPA2, RAB3C, IL12RB1, LONRF1, ADAMTS12, TSHZ2, TMEM108, EPHX2, HOATZ, MLPH, METRNL, AJM1, C1QTNF4, PKDREJ, TMEM121, MPV17L, CELSR2, RBP1, ADAMTS18, DPYSL4, PFKFB2, SPINK2, GFPT2, RCSD1, NKD2, NEURL1B, SLC26A5, GPM6A, MCTP2, PCDHGA1, TRH, BAMBI, ACTN2, COX6B2, SEMA4C, HIF3A, HRK, KCNQ1, DOK6, FRZB, CA4, RIMS2, CDH23, INSYN1, EXPH5, SYN2, DSC3, HAP1, DUSP4, PON1, C6orf132, ERFE, KCNK3, PHF24, SCGB3A1, GXYLT2, ICOSLG, HSD11B1L, STAC2, TFAP2C, PEAK3, MAFB, ARL5C, DRD2, C19orf73, CHRNA3, PKDCC, SEMA7A, SYT17, RAB11FIP4, SLC4A3, SEPHS1, MOB3B, SRSF12, UCN, SMPDL3B, ADM2, FBLN5, RAB40B, ASIC1, RET, EMILIN3, OBSL1, CYP1A1, PCDHGA11, KCNB1, ZNF638, ACSS1, DUSP8, CACNG8, TESC, BEAN1, TBX1, ARHGEF40, ALX3, CIMAP1B, KCNC4, HLA-G, MDGA1, OGDHL, HOXB8, SHANK1, GAP43, SYTL2, MGAT5B, ANKRD29, RGL3, GAL, NKAIN1, GP5, CELSR3, PACSIN1, PWWP3A, TMEM178A, OASL, HEY2, B4GALNT4, SSPN, ZNF391, CA2, KBTBD12, F12, SOWAHD, ATP2A3, LRRC9, UNC5B, STAT6, GIPC3, CYP27C1, COL25A1, IHH, IRX5, CTTNBP2, SH3GL2, SPINT1, SLC12A5, DPYSL2, HES4, KCNA1, GRID2, TSACC, COL9A3, FOXE3, SH2B2, PHRF1, C10orf53, TWIST2, GPM6B, CCDC178, WIPF3, L3MBTL1, B3GAT2, FGF5, PCDHGB4, MAMLD1, KCNH4, ENPP5, INAVA, ACTR3C, CXCR4, BMP1, TEDC1, PLEC, LPAR3, C14orf132, ID4, CBR1, SOX30, IGDCC3, GLIPR2, TSPAN8, KCNJ5, SMIM10L2A, YBX2, VAT1L, RIPK1, DNASE1L2, MEGF10, LMNTD2, CIDEA, FZD9, LYSMD2, SV2B, RAB9B, SCAND3, TBC1D24, RNF182, MAFA, A1BG, ZNF883, ZNF239, ONECUT1, CLIC6, KCNF1, ATP8B4, DPCD, GJB2, CAMSAP3, MYCN, IGSF9B, HTRA4, PAX6, MINAR1, ARHGEF39, AMH, KCNS3, HES6, GRM5, PCBP3, FOXH1, SAMD11, CDC14B, PAK1, CEBPA, TMEM181, LRCOL1, CACNA1D, ERG, HOXC4, ADAMTS1, JDP2, INSYN2A, ZNF197, SYT14, WNT7A, MTCL3, PYGL, FOXF1, KCNN1, ADAMTS5, SYBU, TUB, PDE4A, NKD1, CCDC184, CCND2, ZNF667, A3GALT2, KIF5A, SLC60A1, ABR, TLCD4-RWDD3, FZD7, NPM2, LRP4, MMP15, KIT, KCNC3, EFNB3, EBF4, ACP5, PKNOX2, LBX2, CLSTN2, KCNK4, NPTX1, SACK1F, KLK10, COL19A1, HSD11B2, TTPA, VWCE, ZNF732, DLX2, LOXL1, ACHE, CDK18, FBLN1, HECW1, C2CD4D, SLC7A14, PDE9A, C1QTNF1, SHC2, IRS4, LMOD1, GPR63, MAP6, MT3, RSRC1, CKB, PLBD1, ASXL3, XYLT1, GPR83, PRRG4, FAM184B, KCNC2, LGI2, MAPRE2, GREM1, GALNT17, STMN3, STC1, PODXL2, GALR2, TBX2, TLL2, MICOS13, CPNE9, SLC22A17, NEXMIF, ULBP1, MYO15B, TRPM6, TNS3, HS3ST3B1, NPL, PIANP, CREB3L1, CSPG5, ZNF415, ASS1, CHPF, KCNJ12, POMC, PLEKHB1, GADL1, BCL11B, UNC5C, STXBP2, KCNB2, NTN1, RSAD2, SLC25A48, SLC15A3, MN1, COMP, TENT5C, SCML2, ADAMTS2, TENM3, KCNH3, CBX4, IGF2BP1, VWA5B2, PLXNC1, RADIL, TIGD3, NPTXR, AKR7L, SLC19A3, ARHGAP8, SCG3, RSPO1, IGFBP5, GJB3, DDX25, TMEM229A, RAB6C, CNTN1, B4GALNT3, ZNF141, ADGRG2, GOLGA8A, LRRC7, NSMCE3, NMNAT2, LSR, NOTCH3, ABCG4, COCH, PRKCQ, PADI2, ZNF853, WDR17, LRRC73, ZBTB16, BARX2, GPAT3, P2RY6, ARTN, RGS9BP, BSPRY, FAM120B, CNTN4, COL15A1, VGLL3, HOXC10, NIM1K, B3GNT4, STK33, FAM241B, DNAJC22, NUP210, FMNL1, GRIA4, PPARA, LINGO1, ENTREP1, RAI2, REX1BD, HNF4G, GIPR, PAPPA, TP73, PFKP, JPH3, HOXC9, MAMDC2, CCDC160, CCNO, ACTA1, ART1, MED31, FRAS1, TEKT3, IRF8, GDF6, IL11, WFDC1, CARMIL3, CRMP1, SULT4A1, TMEM45B, SP8, RIMS4, VWA2, CYP26A1, ERBB3, CACNB4, TBC1D30, WNT5A, LRATD1, TNFRSF9, FOXA3, C2orf72, KCNA7, FEV, RHOU, MCOLN2, ADAM19, PTPN5, MAP7D2, DNM3, CFAP90, ADCYAP1R1, COL11A1, HS3ST1, DLG3, BHMT, ERICH5, GRIN3B, TMEM121B, C3orf80, SLC16A2, TRIM17, STUM, FNDC10, PRKCB, KCNT1, PIEZO2, DENND2D, COL8A2, RIPPLY3, EPB41L4B, SYT15, TUBB2B, LDLRAD4, SCN4B, SPC25, EPHA6, DDN, CBX8, SBK1, ST6GALNAC2, FREM1, FZD3, PLCE1, DNER, MAP7, MRAS, LMTK3, GFI1, COL4A4, JAM2, ST8SIA5, FGF9, SLC10A4, CAPN14, SSTR2, KCNK12, SCUBE3, FGF18, C1QTNF12, HCN2, SLC22A15, GRM4, RETREG1, NMUR1, NTRK2, TGFA, BCL11A, AIFM3, SPSB4, GPLD1, PPP1R9A, IQANK1, SALL4, TBC1D10C, ZNF782, CPXM1, PRDM6, SNAI2, FKBP4, BIK, ARPP21, TMIE, FOXL2, DOCK8, KIAA0408, BMP8A, GFRA1, IQGAP2, FOXC1, CACNB2, CAMK2N1, PTPRU, MEDAG, PAIP2B, ARID3C, DOC2B, EXD3, SLC26A4, GP1BB, CHP2, ATP1A3, CDC50B, COL7A1, PPFIBP2, CFL1, DUSP9, IRF4, TSHZ3, PURA, PHF21B, ITGA4, ERVMER34-1, CDH20, CHD5, RTKN, HOXC5, NPPC, CHRNB2, PDGFRA, BAALC, HOXB7, DCHS2, COXFA4L2, HOXB9, MYB, KIF5C, PDIA2, ELFN2, CTSV, KCNG1, ELOVL2, OLFML1, PPP2R2C, USP6, PPIE, PCDH19, SORCS2, GRIN2C, EPB41L1, ELOVL4, RAB3A, BICC1, KCNG3, UBE2QL1, GSE1, LRRC75A, ZBTB8B, PUS3, ARMC3, PITX1, SLC38A3, ESPN, FXYD7, RAP1GAP2, LPAR2, TMEM132B, SNAPC2, ITPKA, ABO, PPP1R3G, PDE1B, PRR18, RNF39, FOXA1, SLC17A7, GYG2, TTYH2, KCND2, ADRB1, SLC29A2, COPZ1, BRINP2, PLEKHG6, UNC5A, RNASE8, EMILIN2, IGF1R, CADM3, DAAM2, EDNRA, INA, HLA-DOA, DLGAP3, SYPL2, APOE, BRSK2, ATXN7L2, RGS16, FBRSL1, CSMD3, SOX5, FHDC1, LARGE1, ALDH1A3, RASGEF1B, FUCA1, DNAH2, HTR7, SULT1A1, DNM1, CCNI2, ADRA1D, NMU, SIX3, KCNK1, NR1H2, PROM1, GDAP1, ELOVL7, TUNAR, GSTCD, GJA3, AJAP1, DMTN, SETBP1, CYP27B1, HS3ST5, NR2E1, SLC2A4, ERBB4, CFD, NPY1R, DGKG, CADM2, APLP1, MARK1, BMAL1, SEMA5A, SHH, HUNK, ARX, GRM2, CDHR1, IKZF2, LRRN4, KCTD8, NCAM1, CERKL, MAST4, ADAMTSL3, CERS1, PALM2AKAP2, ASPHD1, FGF11, PCDH17, MEIOC, PPM1L, RDH13, ADRA2A, COLGALT2, PTGER2, ALPL, ZDHHC23, SIDT1, EMID1, PLCH1, HERC5, SV2A, PCDHB15, BMI1, RNF43, TIAM1, PCDHGA10, OLFML2A, PRRX2, NOD2, ZNF423, NTSR1, POLR1C, ATOH7, SLC44A3, CGREF1, SIX1, EPHX3, FBXO3, CXXC5, MROH6, RBM20, TSSK1B, ALOXE3, EDA, SVEP1, HOXD10, CIART, PCDHGA8, TNFRSF12A, NICOL1, CFAP276, TET1, NPR1, PRSS12, SEMA5B, RAD21L1, TPBGL, WNT9A, CLDN23, GUCY1A1, UBXN10, MACROH2A2, SLC6A20, RCOR2, SOWAHA, CADM4, BLVRB, SDK1, TMEM145, DNAH10, GNAS, GALNT16, HS3ST2, CFAP77, TF, TTC9B, DMRT1, CEP170B, VSIG10L, ELAPOR1, CCDC8, CASKIN1, EMX2, RIMS1, RELN, ZCCHC12, PRODH, PTPRZ1, MAN1C1, PRDM12, MT1A, YPEL4, PLXDC2, HTRA3, ASPNAT, ESRP2, ADAM12, PLAG1, ZNF662, KIRREL2, IGFL4, SH3GL3, GLI4, OCLN, AZIN2, CYP26B1, INSM2, GPRIN2, MPPED2, LRP1B, PCDHGA12, NTN3, PCDHAC1, RNF175, STBD1, NRN1, CIMIP2C, BAIAP3, KCNQ4, DISP3, COBL, SCIN, WNK2, EPHB3, GBX2, CRIP3, GNAO1, GGTA1, CARMIL1, P2RY1, LPAR1, MAP3K9, MARCHF9, SMIM1, PCSK5, PON3, TRPM3, CFAP74, FAT1, CMPK2, AK2, CDK4, PHPT1, GOLGA7B, SPRED2, DLGAP4, B3GNT7, RHBDL1, PPM1E, TNFRSF18, PKP1, FBXO25, NDRG4, IRS1, MACROD2, NOL4, APC2, MLNR, TRPC3, ZFAND1, SLC22A31, EGFR, SUSD4, SOX2, CAMK2N2, GRHL2, MED12L, RTN1, REEP1, PDGFA, FBP1, ZNF439, GNAL, RPL22, SLC22A3, CHRD, IGFBPL1, ARAP2, THNSL2, CST6, MAPK15, BMPER, PDE3B, ADAM33, KDELR1, RBM47, TCEAL2, AIRE, PCDHGB7, JMY, RAB6B, HOXC6, RORB, DEPDC7, NPY2R, MAF, TTC22, AUTS2, SNCB, ZNF180, ISL2, GRWD1, IKZF1, GDNF, RTN4RL2, ITGB4, GPR12, GPR137B, TMEM132E, SLC41A3, PDE1C, EBF1, LRFN5, SHISAL2A, DOCK3, ARHGEF7, NEFM, CSGALNACT1, RCN1, NELFA, TMEM151A, LIF, IRF5, ARC, NTNG1, ITGA8, SLCO3A1, ADGRB2, EFNA2, ZKSCAN4, TRPC4, TSPAN2, JPH4, RBP7, UNC80, NDST3, FRAT2, PTGER3, VCAN, PLPP2, RAPGEF4, LANCL3, ADGRL1, NRG3, ZACN, CCDC136, FAAH, SFMBT1, SMKR1, ADCY8, ALDH5A1, CDIP1, PARD6B, MLXIPL, CD83, BAHD1, RASEF, DUSP15, ETV7, EGR3, OLFM2, HLA-F, LHX4, PDE8B, ARHGAP44, LLGL2, PDE4B, SCNN1G, MAPK8IP2, DNAI3, HLA-DMB, INSRR, PAQR5, ISM1, GAL3ST4, FAM181B, TNFRSF8, RHBG, FLI1, ERICH6B, PAX9, TRIM36, IL17RB, C1QTNF2, APCDD1L, SPECC1, FAM228A, NPFFR2, MOXD1, COL27A1, PRDM16, DPY19L2, NCAM2, TTLL9, CERS4, RACGAP1, CHRNB1, PTCHD4, SLC12A1, CHGA, IFNLR1, PRKAG2, PAG1, LONRF3, PRUNE2, CA11, GPC1, SNAP91, ZDBF2, FHOD3, ARNT2, CDKN1C, HSF4, TNFRSF13C, PRPH, NPAS1, CA8, TMTC1, CDS1, IGFBP2, ABTB3, INHA, SORT1, TINCR, AQP5, SOX8, ZNF146, TEAD3, KY, MSI1, TMEM151B, EPHA7, TMC5, GMPPA, TBR1, CSMD2, ARHGAP6, DLL3, IQUB, SIM2, MCOLN3, MARVELD3, SATB2, HEYL, NFASC, CR1, BAIAP2L2, NPHS1, UCHL1, CABP1, ADAP1, ST6GALNAC5, GLI2, CXCL12, IGSF22, HTR2A, WNT7B, EYA4, CHST8, ZMAT4, AMER3, TMOD2, ADRA1B, SHCBP1L, CNNM2, ABLIM2, PPP1R36, INHBB, RASL11B, FOXP2, MACF1, NXNL2, FXYD1, DSG2, EEF1A2, VWA3B, KCND3, AS3MT, LAYN, DLX1, KLF15, CHGB, SMIM12, SDC3, FBXO39, DOCK11, TMEFF2, FBXL16, ITGA9, SEZ6L2, PRR5-ARHGAP8, CHST6, SHISA9, TMEM130, TNK1, SLCO5A1, MAOB, TRIM67, COL12A1, OLFM1, STXBP5L, CNIH2, C1orf167, AMER2, MTA3, NKAPL, FAM131B, DYDC2, CDC37, B4GALNT1, ZFHX4, KIF1A, RCAN2, BEX2, LMTK1, RASL10A, LBH, IGFBP3, NOG, ADAM22, ST14, KIF26A, RND1, CNTNAP2, ENDOV, MEGF8, ZNF154, LGI3, CHRNE, MFSD6, COL23A1, ZMYND15, COL11A2, TNNI3, KCNJ3, MRAP2, DCDC2, CXXC4

Column: 41419_2020_2228_MOESM10_ESM.xlsx-All_BD-Unnamed_1
Caption: 901 genes that were significantly changed by VEGFA (differentially expressed genes: DEG, Supplementary Table **2**)  Table2
Genes (1660): GPR160, SMIM12, P2RX5, CA9, SLC35D3, CR1, EDNRA, TSPAN7, CYP27C1, BMI1, EDA, CXCR4, ADD2, PAK1, TPBG, SDK1, CACNB2, SYNGR1, PCDHGA12, PDZD2, OLFM2, HTRA3, PIP5K1B, HSF4, TMEM121, PRKCZ, FRAS1, CYS1, PHF21B, KBTBD12, SP8, UBXN10, NPL, CHDH, LAMA2, MBP, ZNF662, FAT1, CHST8, ALX3, PAX6, HLA-DOA, DLX2, KCNQ1, CDH23, ACKR2, LAYN, KLHL33, PDIA2, EXD3, EYA4, FAM47E-STBD1, CMPK2, IGFBPL1, INSRR, IRX5, YBX2, LANCL3, PRKG1, STK32A, CXCL12, SLC60A1, GUCY1A1, IGSF9, MAPRE2, HOXB13, PARM1, EFCC1, DLGAP4, CFL1, KLF8, DLX3, NCAM1, MARVELD3, ZNF154, ITGA8, KIF26A, CSGALNACT1, PCDHGB4, ALKAL2, ALOXE3, NCAM2, SDC3, TTLL9, C1QL1, MLPH, MST1, INHBB, KCNA7, ZNF334, GBP4, PPM1N, C1QTNF2, PCBP3, KCNN1, MEIOC, HOXC9, CCBE1, PRDM6, PFKP, NOTUM, WNT5A, SEMA4C, SIM1, BMAL1, LRCOL1, RTN4RL2, STMN3, MYB, BIK, AARD, YPEL4, LZTS1, UBE2QL1, FBLL1, HLA-G, ESPN, FOXA1, MACROD2, ZNF782, FOXP2, TSHZ3, MAPT, PPFIA4, GDAP1, COL25A1, BMP1, ADAM22, AKR7L, APCDD1L, FNDC10, NRIP3, ASTN1, COL6A2, TCEAL2, RASSF5, C2orf72, INSYN2A, ZFAND1, FZD2, FBP1, VASH2, SHISAL2A, EGFLAM, ONECUT1, PPP1R9A, EPB41L4B, CYB5A, LMTK1, ABLIM2, ELOVL7, RGCC, SORL1, TEX26, ART1, KIF5A, PCDHGB2, RRAD, CNNM2, EPHB6, FOXC1, FHAD1, PSD4, SIM2, ADAP1, CRMP1, NR1H2, KCNH4, HAP1, CHAD, PCDHB5, SERPINE2, SORCS2, NTNG1, AJM1, ARMC3, SNAPC2, ZDHHC22, NEURL1, BAMBI, AUTS2, SLC10A4, NKAPL, PALM2AKAP2, CHRNE, PLEKHD1, PAQR5, P2RY1, HNF4G, KCNJ3, LMX1B, CTSV, TRPM6, LUZP2, CDO1, ITGA4, RCN1, SUSD4, CABP7, TMEM59L, C1QTNF1, ZNF141, MMP23B, DEPDC7, SERTM1, KCNN3, SF3B2, EMX2, NXPH4, NPNT, EML6, COL15A1, RSRC1, C14orf132, RPS6KA3, RRAGD, ARHGAP9, FADS6, SLC29A2, ADCY1, MTCL3, COCH, DAAM2, AIFM3, CHRNA3, ZNF503, DRC5, B3GNT7, CPAMD8, C8orf33, TPPP3, BOLL, SATB1, COL1A1, PTCHD4, FAAH, POU3F2, DPCD, SFMBT2, PLCH1, ESRRG, DRD2, IL12RB2, BEX2, LMNTD2, SLC35F1, PROM1, FOXH1, TBC1D10C, HES7, MCF2L, MMP25, F5, SHC2, COL27A1, TSPAN33, ARHGAP6, KCNC3, TBC1D24, C3orf80, ZNF239, UNC80, ST6GALNAC5, AIRE, PLEKHG6, KCNG3, NKAIN1, DNAI3, NPAS3, ABTB3, SNAI2, RHBDL1, C19orf73, LGR6, ARC, CBLN1, KCNJ5, B4GALNT3, A3GALT2, SETBP1, ALDH1A3, REM1, VCAN, EPHA7, PLEKHB1, EHD3, NOTO, ADAMTS12, HOOK1, CBX8, CACNG8, GNAL, STMND1, PROB1, ID2, MPV17L, GP1BB, SALL4, CHST6, SHCBP1L, KCNQ5, HOATZ, FAM181B, SGPP2, TUB, FBXO3, DUOX2, MEGF11, ARHGEF16, ABCG4, SPSB4, SLC7A14, SOX30, CACNB4, ZKSCAN4, REST, CDIP1, SLC38A3, INHA, CCDC175, ACP5, TET1, RBP1, BCAN, TMEM221, MRAP2, LINGO1, ZFP90, CNIH2, PPP1R36, DLX1, OBSL1, CNNM1, GOLGA7B, DCHS2, NSMCE3, PCDHGA10, CST6, UCHL1, PHRF1, SEMA5B, RNF182, FRZB, ARTN, VGLL3, SLC44A3, SCML2, ADAM33, OSR1, LHX4, SPOCK2, IQUB, MMP15, NUP210, SCN8A, NELFA, TTYH2, CNTN1, NECAB1, LONRF1, RDH13, ADAM8, LRRN4, CRIP1, PDE3B, MOXD1, ERBB3, HS3ST2, IGF2BP1, BRSK2, UCN, IHH, CXCL16, PPFIA3, IGSF9B, KCNMB4, CSPG5, NFASC, IGSF22, C2CD4D, SSTR2, ADAM19, VSIG10L, IGFBP5, DYDC2, PRKCQ, GPX8, CLDN23, HOXB9, PTPRU, CPT1A, ONECUT2, PAX9, ADAMTS18, ID4, BEGAIN, EMILIN2, AMH, ITGB4, MAP6, WNK2, GHR, HIF3A, ADCY8, OLFM1, PEAK3, ANKRD29, B4GALNT1, UPB1, TMEM235, RPL22, ADAMTSL5, PON3, CDC50B, PTPRZ1, ADCYAP1R1, HOXC10, POPDC3, ZNF146, GPR83, GPRIN2, ADGRB2, SOX8, ACHE, RIMS2, MYCN, ATP1A3, IGF1R, PSMA1, NMU, GJB3, TRPC4, ERVMER34-1, GAL3ST4, GAL3ST3, BRINP2, TMEM45B, GRM4, PURA, SVEP1, POLR1C, TMEM132E, CFAP100, ADRB1, P2RY6, CADM3, KCNJ12, VSTM4, RASL11B, KCNH8, GPR156, GGTA1, TP73, TRPC3, ACTR3C, KIF5C, PRSS36, JPH1, SECTM1, GIPC3, PAPLN, KLHL14, UNC5A, TCF15, LRRN4CL, PCDHGA1, CERKL, TMIE, KCNJ10, CACNG7, WNT4, MCTP2, KIF1A, GAL, SOCS2, DNAH10, SCAND3, SFMBT1, SLC6A15, DLGAP3, CXXC5, CH25H, RAB39B, APC2, FGF9, ARHGEF4, TFAP2C, EPPK1, NPAS1, HEY2, LRP2, LRRC73, FRAT2, FOXE3, MYO5B, TRIM36, CHRNB1, CA4, WRAP73, CERS4, NKX2-5, STXBP2, PFKFB2, RASGEF1A, CATSPERZ, ANKRD34B, RACGAP1, MINAR1, NSUN7, DNAH2, PCDHGA8, STAT6, PDGFRA, CAMK2N1, PRDM8, TNFRSF8, RAB6C, PRRX2, NIBAN1, RUNDC3A, SLC2A4, NXNL2, MCOLN3, UGT8, RSAD2, ZNF732, FSTL3, LMOD1, RHOU, LRP1B, RAB3A, MYO15B, WNT9A, LBX2, SLC19A3, CRIP3, PLXDC2, RNF220, RAI2, SLCO5A1, NTRK2, LYSMD2, TACC1, DUSP2, DMTN, CPXM1, TTPA, FOXF1, TMEM229A, MPP2, PCSK9, CBX7, SPECC1, TTC9, IGFL4, KCNG1, RAB6B, MEDAG, DOC2B, MACROH2A2, JPH4, EGFR, FNDC5, PTPN5, ARHGEF39, PRR15, SLC5A5, ZNF853, DLG3, MAF, GPC1, LTK, MMP17, IRF5, SCGB3A1, FAM131B, SMPDL3B, MPPED2, LIF, SPRED2, ELOVL2, INSM2, TSHZ2, CNTN4, RCAN2, BOC, CDHR1, DOCK8, ELFN2, EGR3, MTRR, SAMD11, TINCR, FOXA3, CPLX1, ASPNAT, CPNE9, ARL5C, RAD21L1, TTC6, ZNF197, FHDC1, ITIH5, ANO1, RASL10B, PLXNC1, ENPP5, JPH3, PKNOX2, RAB35, HSPA12A, SYT17, PPARA, SORT1, CFAP276, RASGRP2, PPP2R2C, FUCA1, ASS1, GSG1L, HOXC6, NTSR1, VENTX, LRATD1, ZNF415, MAPK8IP1, EPHX2, L3MBTL1, IKZF1, TMEM178B, PLXDC1, COXFA4L2, CASKIN1, PCSK5, TMEM145, PLEC, KCNC2, NPR1, EMILIN3, ADRA2A, GLS2, ELN, RHBG, DPYSL4, ARID3C, DNM1, KCNQ4, ERG, SRCIN1, PCDH19, TF, CIITA, DOK6, ZBTB16, SIX1, PPIE, CFAP46, RAMP1, CFAP74, HS3ST3B1, SLITRK5, PNMA3, PCDHGA11, RHPN2, SPTBN4, BAALC, GADL1, PDE1C, HSPA2, AK2, TRPM3, TMEM200B, ST6GALNAC2, TEAD3, HS3ST5, SATB2, MACF1, ZNF418, CEP170B, F12, SLC15A1, RCAN3, LAMP5, NRG3, RND1, TMEM255A, LPAR2, MSX2, SRSF12, HOXB7, NEXMIF, GRK3, NEO1, UNC5B, ICOSLG, WFDC1, CELF5, DNM3, NPFFR2, PPP1R3G, CERS1, HOXC8, TEDC1, OR2I1, APCDD1, FARP1, OXCT2, DNASE1L2, MCOLN2, NHS, CDS1, PPP2R5C, NICOL1, SLC18A2, RTL5, GDNF, PDLIM2, CNTNAP2, HRK, ZNF423, PRR5-ARHGAP8, CFAP299, SMKR1, MAP3K9, NPY2R, EPHB3, ZDBF2, FFAR4, DDN, CYP26B1, JMY, FXYD6, CD38, RAB3C, ST8SIA2, IGDCC3, IRF4, ESRP2, FOXG1, KSR2, HLA-F, PDGFA, LHX1, SGSM1, ERFE, ADAMTS5, GJA3, CDK4, DOCK3, LRP4, FOXO6, SMIM1, JAM2, FREM3, ZMYND15, PLAG1, SEMA7A, ASPHD1, TUNAR, OXTR, RET, GMPPA, NTN3, TMEM74B, KCTD8, TMEM130, SOX5, SPAG6, GRIN1, CHD5, ASXL3, MAP7, PGGHG, DSG2, GLYATL1, REX1BD, VGF, SLC13A5, TIAM1, CITED1, VAT1L, LRRC61, DBP, CTSF, MDGA1, MAST3, EN2, RIMS3, GALNT3, RAB11FIP4, BAIAP2L2, SLC22A15, OASL, BHLHE41, SOWAHD, MICOS13, SCNN1G, NEURL1B, HCN2, C1QTNF4, CLP1, SLFN13, ELAPOR1, OTULINL, LONRF2, COL9A2, TSPAN8, ENDOV, DOCK11, SLC7A10, ZMAT4, RELN, GRM5, VAV3, PCDHB15, DLL4, EBF3, PRSS12, GARNL3, BTC, PCDH17, CHST15, KCNK1, MT1A, GFRA1, SSPN, RORB, CHGA, NPHS1, DISP2, KCND2, SACK1H, SLFN12L, PCDHGA6, LBH, C1QTNF12, GAREM2, TENT5C, COL19A1, PKP1, UST, TRH, GLI4, PTGER2, RASL10A, TMEFF2, CELSR2, MT1G, RIMS1, CDCP1, ARPP21, KCNB1, NKX3-1, KDELR1, HES2, STK33, PHYHIP, NOL4, NTNG2, SYTL2, SPAG17, PIK3AP1, ZACN, ELAVL2, POU4F3, CDKN1C, TMOD1, A1BG, EBF4, FBLN5, ADAM11, ZDHHC23, MN1, CPNE7, ARHGEF7, SYCP1, PPFIBP2, B3GNT4, MEGF8, CHP2, MT3, KIRREL2, ZFHX4, ZBTB8B, IL11, RNF39, LARGE1, SHISA2, PRRG4, NCCRP1, MBNL3, CSMD3, KCNF1, HERC5, MFSD6, GPR63, EBF1, ADAMTS2, NPPC, CLIC6, CYP2S1, CCNI2, GNA14, TPBGL, ZNF883, GPC5, GPR85, RGS16, CARMIL3, SNX22, SACK1F, SCIN, RIPPLY3, SPINK2, FOLH1, ADM2, OGDHL, EFNA2, MEGF10, BMPR1A, PLCE1, CACNA1D, MOGAT3, KCNK3, SEMA5A, TSACC, SYT5, CABP1, SLC24A2, TFAP2E, COL11A1, NPTX1, VSNL1, VWA2, C6orf58, NPTXR, KCND3, KIT, GIPR, GADD45G, C10orf53, HTR2A, SEC14L6, ZNF180, DUSP9, TMEM108, HNF1B, MTA3, FBLN1, PAK5, PCDHGA2, CXXC4, RCSD1, HPCAL4, BCL11A, TBX1, TSSK1B, SLC1A2, FXR1, PPARG, PLA2G7, HAAO, ADAMTS1, AMN, SCG3, IQANK1, SNAI3, REEP1, RAB40B, DPYSL5, CDC14B, FRAT1, TRIL, THNSL2, E2F8, SLC22A3, CDH20, WNT2, FAM241B, TTC9B, CHRNB2, LONRF3, PRR18, DTX4, FAM110B, IFNLR1, RALGPS1, GRHL2, AIF1L, PRKAG2, RCOR2, CTTNBP2, LMTK3, SLC27A2, FGF11, CAMK1D, PDE1B, GLB1L3, RBM8A, DUSP8, KCNA6, ZBTB45, SPTB, IQGAP2, ANKRD6, RAP1GAP, TBX2, GJB2, MPO, IRF8, CDC37, TMEM38B, ACSS1, MAST4, LRRC75A, EPHX3, FAM228A, ITGA11, PACSIN1, ENO4, MLNR, FZD7, SPTSSB, PSMG4, RASEF, DIRAS1, CHRD, ACTN2, KIAA0408, SIDT1, BARX2, EXPH5, SYNGR3, SEZ6L2, SLC24A4, ADAMTSL3, PRUNE2, ERICH5, CEMIP, DNER, GFY, MAD2L2, ZNF667, LIMCH1, CDK18, PCSK1, COX6B2, SHISA9, HES4, CD83, IRS1, CCDC178, KLHL35, HES6, FNDC1, VWA3B, ATP8B4, PYGL, PCDHGB3, HTR7, SLC17A7, ESYT3, LRRC9, STC1, ALX4, ZNF391, GNAS, AS3MT, PGCKA1, LSR, COPZ1, HLA-DMB, ARHGEF40, SH2B2, SNCB, CHMP4C, TEKT3, LDLRAD4, GPM6B, RAP1GAP2, FBXL16, GXYLT2, FLI1, GATA6, ADRA1D, TWIST2, DLL3, TSPAN10, GRIA4, HSD11B2, SULT4A1, TRIM17, MARK1, NPTX2, HDAC5, SPON1, PON1, PIK3CD, TTC22, TMEM266, SH3GL3, IGDCC4, POMC, CYP1A1, LRAT, CBX4, MANEAL, C1QL3, GYG2, DLL1, TLL2, WHRN, TMEM132B, EFNB3, NHSL2, BEND4, EML5, AMER3, DSC3, NEFL, ITM2C, EEF1A2, GOLGA8A, LGI2, TMEM151A, NEFH, CTXN2, DISP3, CHPF, ZNF439, COL12A1, DSP, HPCA, NRG1, GPR12, MAMLD1, NPY1R, FHOD3, AMER2, ARAP2, HFE, VAX2, INSR, PABPC3, SYN2, USP43, CIDEA, ROBO3, ABO, WIPF3, EMC6, COL11A2, APOE, SULT1A1, TMEM181, TCF7, HOXD10, SLC4A3, ITPKA, ANO5, CAMK2N2, CGREF1, PALM, ERICH6B, ATP6V1C2, EPOP, PAIP2B, BATF3, LAMC3, PTGER3, COL24A1, KY, TMOD2, RADIL, TCHH, XKR4, CIMIP2C, FXYD7, SHH, GRTP1, BEAN1, PRDM16, ISL2, BHMT, ANOS1, AQP5, SLC22A17, GRIK4, BDNF, HEYL, PIANP, TEKT1, PCDHAC1, CPEB1, EPB41L1, DPY19L2, MSI1, PRPH, CCDC8, GREM1, GSE1, TLCD4, SLIT1, DGCR6, PRKCG, PCDHGB1, SH3GL2, GALNT16, CSMD2, TLCD4-RWDD3, CASZ1, EGR4, COL8A2, OCLN, MAOB, ST14, TRIM67, RNF125, SLC12A1, FZD3, PODXL2, CADM4, PCDHGA4, PAPPA, RGS9BP, ALPL, VANGL1, FREM1, IQSEC2, HTRA4, TSPAN2, STAC2, KCNH3, PDZD4, MROH6, DENND2D, COMP, IGFBP3, RBP7, PCDHGB6, ADAM12, SYT14, GLIPR2, SHOX2, TNFRSF9, TBC1D30, KLF15, ADGRG2, NPM2, TUBB2B, PCDHGA7, MLXIPL, NMNAT2, SLC16A10, WNT11, COL7A1, SLC26A5, ACVR1C, CELSR1, SH2D5, ZC4H2, USP6, MAN1C1, FBXO41, TLN2, KIF19, SPINT1, BCL2L11, GDF6, GREB1L, SYT15, STXBP5L, FAXC, HOXB8, SLC30A2, PDE8B, STOX1, CLSTN2, PARP8, PRR5, CIART, XKR7, C9orf50, SLC41A3, ACTA1, ULBP1, TIGD2, CCDC160, MATN2, TNFRSF12A, CREG2, FAM149A, KCNK4, FGF5, SEPHS1, TGFA, TBC1D1, PRODH, RGL3, SLITRK3, SESN3, SHANK1, POU4F1, FGFRL1, NOXA1, IGFBP2, PRDM12, AMPH, RASD2, EIF4E3, IKZF2, ARHGAP8, RTKN, DCLK1, CA11, KCNB2, KCNQ3, CCND2, MAPK15, NOG, ARX, TOM1L1, PITX1, TMEM151B, FBXO39, MAFA, CYP27B1, B3GNT9, SLC12A5, GALNT13, EPHA6, PLPP2, RSPO1, IL10RA, FOXL2, ADRA1B, HS3ST1, RBPMS2, OTX1, SCN3B, CD14, C8orf34, RTN1, FGFR3, RIPK1, AFF2, ETV7, CBR1, UNC5C, FKBP4, GPR27, ATXN7L2, TBX3, SLC25A48, SLC22A31, ATP2A3, DGKZ, GRIN2C, OLFML2A, HS6ST3, KLK10, EMID1, SFRP1, NOD2, KCNK12, ADGRL1, PAG1, RETREG1, SCUBE3, TYMP, CELSR3, NMUR1, DRAXIN, CD70, PARD6B, GFI1, GAP43, KBTBD11, RSPH14, SLAIN1, HOXC5, SLC26A4, CLMP, LLGL2, VIPR2, FXYD1, SLC6A17, SOWAHA, ZNF638, CKB, MAFB, FBXO25, KL, CLDN3, GALNTL6, KCNA1, GNAO1, AFAP1L2, MAP9, COLGALT2, GSTCD, CFAP90, TMEM178A, GBX2, NIM1K, PCDHGA9, NRN1, PLBD1, PANX2, DACT3, IRS4, WNT7B, DACH2, IL12RB1, DPYSL2, PTPN3, CREB3L1, TESC, LRRC7, LHX6, DOK5, MAK, FRRS1L, PRRX1, CAMSAP3, FOXL2NB, SLC6A20, PTCHD1, ERICH1, CADM2, SPC25, TMC5, SOX2, FZD9, GALNT17, INAVA, GLYATL2, SLCO3A1, DDX25, MAP7D2, TNK1, GRID2, GNG4, XYLT1, SNAP91, ENTREP1, IGSF3, ADAMTS15, RNF175, SPATA12, PDE4A, SULF1, ARNT2, SCN4B, HOXC4, CLDN6, FOXD1, DPF1, LPAR1, PNMA8A, INA, CCDC184, PHPT1, PARP11, PADI2, PCLO, KREMEN1, NOTCH3, FEV, RDM1, KIAA1755, DUSP15, SLC4A10, C6orf132, LRFN5, GLB1L2, ST8SIA5, VWCE, FBRSL1, PLAGL1, ABR, BMP8A, RNASE8, CYP26A1, CIZ1, ATOH7, PKDCC, NR2E1, HECW1, BSPRY, CA2, GPM6A, ASIC1, KLF4, SV2A, SV2C, COL9A3, CHRNA7, PCOLCE2, M1AP, C1orf167, MED31, TNNI3, PPM1E, SLC15A3, CHGB, OLFML1, CIMAP1B, RAPGEF4, ITGA9, MGAT5B, GRIN3B, ARHGAP44, FAM184B, RBM20, RGMA, FAM120B, PITPNM3, MED12L, BAHD1, MRAS, KCNS3, NDST3, LGI3, SYBU, PDE9A, BAIAP3, TNFRSF18, C3orf70, TENM3, FXYD6-FXYD2, NDRG4, JDP2, NTN1, RIMKLA, ISM1, STUM, CRACDL, MAPK8IP2, CFD, CRHBP, ZCCHC12, BCL11B, B4GALNT4, SIX3, CAPN14, PPM1L, FAM13A, GPR137B, DUSP4, FGFR2, KIF26B, CFAP77, STK3, C17orf100, BICC1, SOX6, GALR2, DNAJC22, ICAM4, NEFM, WDR17, ARHGEF25, PODN, TIGD3, PRKCB, MCHR2, PCDHGB7, TRIM72, FCMR, RNF212, HSD11B1L, COL23A1, GRIN2D, CCDC136, NKD1, SBK1, RAB9B, TAF3, BMPER, PGBD5, PDE4B, INSYN1, PKDREJ, MAMDC2, SV2B, IL17RB, KCNN2, TBR1, GP5, LRRC3, CCNA1, SLC16A2, GRM2, AATF, MAP3K15, CA8, PUS3, METRNL, WNT7A, GPLD1, MCIDAS, RASGEF1B, DGKG, TMEM121B, RNF43, FMNL1, TMTC1, RIMS4, CCNO, CARMIL1, C2CD4C, ELOVL4, U2SURP, COBL, DMRT1, WWC1, BSN, SLC6A2, AJAP1, KCNT1, PAQR9, TNS3, NKD2, ATP8A2, BLVRB, XKR5, RTBDN, SLC9A2, PGBDF, DMGDH, RBM47, GFPT2, ERBB4, PCDHAC2, VWA5B2, GDF7, TNFSF9, CEBPA, SYPL2, LPAR3, DLK2, ALDH5A1, B3GAT2, FGF18, DCDC2, MOB3B, HUNK, KCNC4, PIEZO2, COL4A4, SIX2, PNMA2, TNFRSF13C, LOXL1, DUOX1, NMNAT3, APLP1, GRWD1, GLI2
